Gene lists read by software from the paper's tables and supplementary files (Rummagene). Names were converted to human gene symbols, whatever the organism studied; row order is not kept.

Genes (10): ALK, MET, BRAF, EGFR, NRAS, PIK3CA, ROS1, ERBB2, KRAS, RET
Column: TCA-11-2580-s001.docx-0-Unnamed_0
Caption: harbored more than one driver gene alteration. The EGFR, KRAS, HER2, PIK3CA, ALK, BRAF, RO**S1**  Table S1 Supporting information  Click here for additional data file

Paper: PMC7471050
